Source: Rummagene, which extracts columns of genes from supplementary tables. Genes are given as human symbols even where the study used another organism, and not in the table's order.

Genes (6): CXCL12 GJA1 HPRT1 RUNX2 SFRP1 SPARC
Column: 5197983.f1.docx-0-Genes
Caption: Supplementary Table 1: preselected transcripts and their TaqMan assays used for gene expression. Supplementary Table 2: median fold differences of genes and surface markers between MSCs (CD45lowCD271+) and HLCs (CD45highCD271−) in the young and old donor groups  Click here for additional data file

Genes (10): CXCL12 FABP4 GJA1 LEPR MCAM RUNX2 SPARC TNFRSF11B TNFSF11 VCAM1
Column: 5197983.f1.docx-1-MSC_v_s_HLC

Paper: PMC6701348
